Gene lists read by software from the paper's tables and supplementary files (Rummagene). Names were converted to human gene symbols, whatever the organism studied; row order is not kept.

Genes (6): CD274, CD28, CD80, CD86, INPP5D, PDCD1
Column: jcav11p6365.nxml--Gene
Caption: analyzed the relevance of expression between CTLA-4 and other crucial immune checkpoints, such as CD**2**  Co-expression analysis between CTLA-4 and immune checkpointsCD28INPP5DPDCD1CD86CD80CD274

Paper: PMC7532512
